Paper: PMC3606479
Source: Rummagene, which extracts columns of genes from supplementary tables. Genes are given as human symbols even where the study used another organism, and not in the table's order.

Column: pone.0059252.s013.docx-0-Gene
Caption: SOX2, SOX1, PAX6, and PAX3, which were stably expressed beginning at about passage 5 (**Table S1**)  Primers used for qRT-PCR used in this study. (DOCX)  Click here for additional data file
Genes (30): ACTB, AFP, CHAT, DDC, EN1, FOXA2, FOXG1, GAPDH, GLI2, HOXA2, HOXA4, HOXA9, HOXB2, HOXB4, HOXB8, KRT8, LMX1A, LMX1B, MNX1, MSX1, NKX2-1, NKX6-1, NR4A2, OLIG2, PAX3, PAX6, POU4F1, SOX1, SOX17, TBXT
